Paper: PMC9928610
Gene lists read by software from the paper's tables and supplementary files (Rummagene). Names were converted to human gene symbols, whatever the organism studied; row order is not kept.

Column: main.nxml--Gene_name
Caption: “SARS-COV-2” as keywords to search for targets related to COVID-19 in the GeneCards database. **Table 2**  HSBD and COVID-19 intersection target information tableRBP4IL1RNTTRSRPK1AKT1FYNSFTPDP53
Genes (8): SFTPD, IL1RN, TTR, TP53, FYN, RBP4, SRPK1, AKT1
